Source: Rummagene, which extracts columns of genes from supplementary tables. Genes are given as human symbols even where the study used another organism, and not in the table's order.

Genes (1512): AARS2 ABCC5 ABCD3 ABHD12 ABHD17B ABHD5 ABI2 ACBD5 ACKR3 ACOT13 ACSL3 ACTR8 ACVR2A ACVR2B ADAM10 ADAM22 ADAMTS5 ADCY1 ADCY7 ADNP ADNP2 ADRM1 AEBP2 AFF1 AFF4 AGFG1 AHDC1 AK4 AKAP13 AKAP6 AKAP9 AKIRIN1 AKR1A1 AKTIP ALDOA ALMS1 ALS2 ALYREF AMER2 AMIGO2 AMOT AMPD3 AMPH ANAPC13 ANAPC5 ANGPTL4 ANK3 ANKH ANKRA2 ANKRD44 ANKRD49 ANKRD50 ANKRD52 ANO2 ANP32A ANXA4 AP1G1 AP1G2 AP2M1 AP3B1 AP3M1 APC APH1A APLP2 APOL6 APOLD1 AQP3 ARCN1 ARF1 ARF4 ARFGEF1 ARFGEF3 ARFIP1 ARFIP2 ARHGAP35 ARHGAP5 ARHGEF17 ARHGEF9 ARID1A ARID3B ARL14 ARL2BP ARL4A ARL6IP1 ARMC10 ARMC5 ARPC1A ARPP19 ARPP21 ARRDC3 ARSJ ARVCF ASPH ASPHD1 ASPNAT ATAD2B ATF7IP ATG13 ATG16L1 ATG3 ATG4B ATL3 ATM ATP11A ATP1A1 ATP2B4 ATP5F1B ATP5F1E ATP5ME ATP5MJ ATP5PB ATP6V0D1 ATP8A1 ATXN1 ATXN10 ATXN1L AVL9 AXL B2M B3GALT5 B3GAT3 B4GALT1 B4GALT5 B4GALT6 BAALC BABAM1 BACE2 BACH1 BAZ1A BAZ2A BBOF1 BBX BCAT1 BCCIP BCHE BCL2L11 BCL2L13 BCL2L2 BCL3 BCL7A BCL7B BCLAF1 BCOR BDNF BEND3 BHLHE41 BLTP2 BNIP2 BPNT1 BROX BRPF1 BRWD1 BTBD1 BTG2 BTG3 BTN3A1 BTRC C10orf88 C11orf42 C17orf78 C19orf12 C1QTNF6 C1orf21 C2CD3 C2orf42 C2orf69 C6orf120 C6orf62 CA13 CAB39 CACNB4 CACNG6 CADM1 CADPS CALD1 CALM1 CALR CAMSAP2 CAMTA1 CAND1 CANX CAP1 CAPN2 CAPNS1 CAPS2 CASP4 CASP9 CAST CASZ1 CAV2 CAVIN1 CBL CBX3 CBX6 CBX8 CBY1 CCDC152 CCDC186 CCDC28A CCDC50 CCDC6 CCDC68 CCL5 CCN1 CCN2 CCNB1 CCND1 CCND2 CCNF CCNG1 CCNI CCP110 CCT4 CD164 CD274 CD83 CDC20 CDC27 CDC42EP2 CDC6 CDC7 CDCA5 CDH1 CDH7 CDK10 CDK12 CDK14 CDK5R1 CDK6 CDK8 CDKN1A CDKN1C CEBPD CELF1 CEMIP2 CEND1 CENPF CENPP CEP350 CERS5 CERS6 CFAP97 CFL2 CHAC1 CHCHD3 CHMP3 CHMP4B CHST15 CIAO2B CIT CKB CLCN6 CLDN1 CLN6 CLPTM1 CLTC CMC2 CMIP CNIH4 CNOT1 CNOT11 CNOT6 CNOT7 CNTN4 COL4A1 COLGALT1 COPB1 COPS2 COPS5 COPZ1 COQ9 CPEB4 CPM CREB1 CREB3L2 CRIM1 CRIPT CRKL CRTC1 CRTC3 CRY2 CSDE1 CSE1L CSGALNACT1 CSNK1A1 CSRNP3 CSRP1 CSTPP1 CTNNA1 CTNND2 CTSA CUL1 CUL3 CUL7 CUX1 CX3CR1 CXCL1 CXCL2 CXCL8 CYBRD1 CYLD CYTH3 CYYR1 DAG1 DAZAP2 DCAF11 DCAF16 DCAF7 DCBLD2 DCP1A DDAH1 DDB1 DDHD2 DDIT3 DDR1 DDR2 DDX3X DECR1 DEDD DEK DENND11 DENND1B DENND2D DENND4B DERL2 DHCR24 DHX36 DIO3 DIP2B DKK1 DLGAP1 DLX2 DMD DMPK DMXL1 DNAJB12 DNAJB9 DNAJC21 DNAJC3 DNAJC5 DNAJC8 DNM3 DNMT3A DOCK6 DOHH DOK4 DPH3 DPPA4 DPY19L4 DQX1 DR1 DRC2 DSCC1 DSEL DSG2 DSTYK DTYMK DUOX1 DUS1L DUSP1 DUSP2 DUSP4 DUSP5 DUSP6 DUSP7 DUSP8 DYNC2H1 DYNLL2 DYNLT1 DYRK1A DYRK1B E2F3 E2F5 EAPP ECPAS EEF1G EFHD2 EFNA1 EGR1 EHD3 EIF4B EIF4G2 EIF4H ELF3 ELL ELMOD2 ELOA ELOC ELOVL1 ELOVL4 ELOVL5 EML1 EMP1 ENDOD1 ENO1 ENPP2 ENTREP3 EP300 EPB41L2 EPDR1 EPM2A EPPK1 EPS15 ERCC4 ERCC6 ERICH5 ERLIN1 ERMP1 ERO1B ERRFI1 ESYT1 ETNK1 EWSR1 EXTL3 EYA2 EZR F3 FA2H FAM120A FAM120C FAM135A FAM13B FAM161A FAM168B FAM199X FAM20A FAM219A FAM222B FAM234A FAM3C FAM47E-STBD1 FANCD2 FARSB FASN FASTKD4 FBXL3 FBXO30 FCMR FDFT1 FDPS FEM1B FERRY3 FES FEZ2 FGD5 FGFRL1 FHL1 FJX1 FLNA FMR1 FNBP1 FNDC1 FNDC3A FNDC3B FNTB FOS FOXF2 FOXN2 FOXO3 FOXQ1 FRMD6 FRS2 FRY FXR1 FYCO1 FYN FYTTD1 FZD10 FZD4 FZD6 GAB1 GABPB1 GABRE GALNT1 GALNT5 GART GBF1 GBP3 GBX2 GCLC GCNT4 GDF15 GDI1 GEMIN7 GET1 GFPT1 GGNBP2 GLCCI1 GLCE GLRX GLT8D2 GLUD2 GMFB GNA11 GNAI1 GNAS GNB1 GNB5 GNG11 GNPDA1 GNPNAT1 GNPTAB GNS GOLT1B GPAM GPD2 GPI GPR137C GPR161 GPRC5C GPSM2 GREB1L GRIA2 GRIN2A GRINA GRK3 GRM3 GRPEL2 GSPT1 GTF2A1 GTF2H1 GTF3C2 GTF3C4 GUCY1A1 GXYLT1 H2AC4 H2AX H2BC21 H3C10 H3C2 H3C4 HAUS8 HBP1 HBS1L HCCS HCFC2 HEATR1 HECTD1 HERC5 HERPUD1 HES6 HHAT HIBCH HIC2 HIF1A HIPK1 HIRA HIVEP2 HK2 HLA-B HMCES HMG20B HMGA2 HMGCR HMGCS1 HMGXB3 HMOX2 HNRNPA2B1 HNRNPA3 HNRNPH3 HNRNPM HOPX HOXD11 HPS1 HPS5 HPS6 HPX HSD17B7 HSP90B1 HSPA1L HSPA4L HSPA5 HSPA8 HSPB1 HSPD1 HSPE1 HSPH1 HUWE1 IARS1 IDH1 IDH3A IDI1 IER3 IER5L IFI30 IFI44 IFIT1 IFIT2 IFIT3 IFNAR2 IFT172 IGF1R IGF2BP1 IKBIP IL13RA1 IL4R IL6 IL6ST IMMT INHBB INO80 INSIG1 INSL4 INSR INTS14 INTS3 IPO4 IPO5 IPO7 IQGAP1 IQGAP2 IRF2BP2 IRF2BPL IRF3 ISCU ISG15 ISG20 ITGAV ITPK1 KANSL1 KARS1 KAT7 KBTBD2 KCNC1 KCNJ10 KCNK3 KCNMA1 KCNQ1 KCTD16 KDM1A KDM2A KDM3B KDM5A KERA KHNYN KIAA1328 KIF14 KIF18A KIF23 KIF5B KLC2 KLF17 KLF4 KLF5 KLHDC2 KLHL15 KLHL5 KMT2A KPNA2 KRAS KRR1 KRT17 KRTAP9-4 KTI12 LAMA2 LAMP1 LAMP2 LARP4B LATS2 LBR LCOR LCORL LDLR LEMD2 LENG8 LGALS8 LHFPL2 LIAT1 LIMK1 LIMS1 LIN7C LINS1 LIPA LIPH LMAN1 LMBRD2 LMLN LMNB1 LMO4 LONRF1 LONRF2 LPP LRATD1 LRATD2 LRCH3 LRIG1 LRIG3 LRP5 LRPPRC LRRC32 LRRC8B LTAP1 LTBP1 LTK LURAP1L LY6G5B LYPLAL1 LYSMD2 LZTR1 MACIR MAF1 MAL2 MALT1 MAN1A2 MAP1B MAP2K6 MAP3K21 MAP3K8 MAP4K3 MAPK1IP1L MAPK6 MAPKAPK2 MAPRE2 MAPRE3 MARCHF7 MARCKS MARK1 MAST4 MAT2A MATR3 MBD3 MBNL1 MBOAT2 MCM4 MDM2 MDM4 MED13 MED14 MED23 MEGF8 MEIS1 MESD METTL16 METTL2A MEX3C MFF MFSD12 MFSD6 MICAL2 MID1IP1 MIDEAS MIGA1 MINDY2 MITF MKNK2 MLLT10 MLLT11 MLLT6 MLYCD MMD MMP16 MMS22L MNT MOB1A MOB4 MOK MOSPD1 MPRIP MPV17 MREG MRPL13 MRPL42 MRPL44 MRPL50 MRPS10 MRPS30 MRPS7 MRTFB MRTO4 MSH2 MSMO1 MT-ND2 MT1F MTA2 MTA3 MTCH2 MTDH MTF1 MTMR1 MTMR2 MTMR4 MTMR6 MTMR9 MTSS2 MUTYH MYB MYBL1 MYC MYCBP2 MYCN MYDGF MYEOV MYH6 MYO10 MYO5A MYO9A MYZAP NAA15 NAA30 NAA38 NAA50 NANS NAP1L1 NAP1L2 NASP NAT14 NAV2 NCAPD2 NCBP1 NCEH1 NCF2 NCKAP1 NCKAP5 NCLN NCOA1 NCOA2 NCOA4 NDC1 NDE1 NDEL1 NDUFA2 NDUFC2 NDUFV1 NECAP1 NEK6 NELL1 NEURL1B NEURL4 NFAT5 NFIA NFIB NFKB1 NFYA NFYB NID1 NKIRAS2 NME1 NMRAL1 NNAT NNMT NOC2L NOL4L NOP9 NPAT NPC1 NPDC1 NPR2 NPTN NPTXR NPY1R NR1D2 NR2C2 NRARP NRBP1 NRP1 NRTN NSD3 NSMF NTNG1 NUAK1 NUCKS1 NUDT4 NUDT5 NUFIP2 NUP133 NUP153 NUP155 NUP58 NUP93 OASL OLFM1 OPA1 OPTN ORC6 OTUD7B PACRGL PAFAH1B1 PAFAH1B2 PAICS PALB2 PALS1 PAN2 PAN3 PANK1 PANK3 PANX1 PAPPA PAPSS1 PAPSS2 PARP1 PARP12 PARS2 PBXIP1 PCBP1 PCCB PCDHA7 PCDHGB7 PCLO PCNX3 PCNX4 PCSK1 PDCD2 PDE2A PDE3A PDE4D PDE4DIP PDE7A PDIA3 PDIA4 PDK4 PDPR PDS5A PDZD2 PEAK1 PEG10 PER2 PEX5L PFAS PGAM1 PGAP4 PGM2L1 PGR PGRMC1 PGRMC2 PHAX PHF3 PHIP PHKA1 PHKG2 PHLDB2 PHLPP1 PHTF2 PIAS1 PICALM PIEZO1 PIGM PIGS PIGW PIGX PIK3R1 PIK3R3 PIKFYVE PIP4K2A PITPNM2 PKDCC PLAGL1 PLCG1 PLEKHA3 PLEKHB2 PLEKHM2 PLEKHO2 PLK1 PLOD2 PLSCR4 PMAIP1 PNISR PNMA1 PNPLA6 POGK POLDIP2 POLR2H POU2F1 POU3F2 PPARD PPARGC1B PPIB PPIF PPIG PPIP5K2 PPM1A PPM1F PPM1L PPP1CB PPP1R10 PPP1R12A PPP1R12B PPP1R15B PPP1R37 PPP2R2A PPP2R5C PPP3R1 PPP4R3A PPP6R3 PPRC1 PRDM9 PRELID3B PREPL PRICKLE2 PRKCB PRPF8 PRRC2C PRTG PRUNE2 PRXL2C PSCA PSEN1 PSG5 PSIP1 PSKH1 PSMA7 PSMB6 PSMB9 PTAR1 PTCD3 PTEN PTGES3 PTGFRN PTGS2 PTK7 PTP4A1 PTPN14 PTPN23 PTPRA PTPRD PTPRE PTPRJ PUM2 PURB PVR PYROXD2 QKI QRICH1 QSER1 QSOX2 RAB10 RAB11A RAB11FIP3 RAB1B RAB23 RAB31 RAB40B RAB5A RAB6A RAB8B RABEP1 RABGEF1 RABL6 RAD21 RAD50 RAD54L2 RAET1E RAG1 RAI14 RALBP1 RALGAPB RALY RANBP2 RAPGEF3 RARA RASA2 RASSF8 RASSF9 RBCK1 RBM18 RBM19 RBM33 RC3H1 RC3H2 RCOR1 REEP2 RELCH RELN RELT REST RETREG2 REV3L RFK RFX7 RGS2 RHBDD1 RIBC1 RIMKLB RIMOC1 RIPK4 RLIM RMDN3 RMND5A RNF10 RNF103 RNF115 RNF125 RNF138 RNF141 RNF145 RNF182 RNF2 RNF217 RNF44 RNPEPL1 ROBO1 RORA RPF2 RPL11 RPL23A RPS29 RPS6KA3 RPTOR RRAGB RRM2 RRM2B RRP15 RSBN1L RSL1D1 RSRP1 RTL8B RTN3 RUBCN RYR2 S100A10 S1PR1 SACM1L SACS SAE1 SALL4 SAMD12 SAMD15 SAMTOR SANBR SARAF SASH1 SAT1 SATB2 SBF2 SC5D SCAF11 SCARA3 SCD SCIN SCML1 SCOC SEC23A SEC23B SEC23IP SEC31A SEH1L SELENOF SELENOI SEMA4C SENP2 SENP3 SENP5 SEPTIN11 SERBP1 SERINC1 SERPINE1 SERPINE2 SESN2 SET SETD7 SETX SF3A2 SF3B3 SFT2D2 SFXN1 SFXN5 SGCB SGIP1 SGK1 SHISAL1 SHMT2 SHOC2 SIGMAR1 SIRPB1 SIRT7 SIVA1 SIX4 SKIC3 SKOR1 SLC11A2 SLC12A2 SLC16A6 SLC16A9 SLC1A2 SLC1A3 SLC20A2 SLC22A15 SLC22A23 SLC25A24 SLC25A28 SLC25A3 SLC25A36 SLC25A38 SLC25A44 SLC2A1 SLC2A3 SLC35F6 SLC37A3 SLC38A1 SLC39A1 SLC39A10 SLC39A3 SLC39A7 SLC46A1 SLC6A11 SLC6A6 SLC71A1 SLC7A5 SLC8A1 SLF2 SLK SLX4IP SMAD5 SMAP1 SMC3 SMG7 SMIM14 SMOC1 SMS SNAP47 SNF8 SNRK SNX11 SNX17 SNX25 SNX27 SNX4 SNX7 SOCS6 SON SOS1 SOX4 SOX5 SOX7 SP7 SPIN1 SPIRE1 SPRED1 SPRED2 SPRY2 SPTBN1 SPTY2D1 SQSTM1 SREBF2 SRI SRPRB SRSF11 SS18L1 SSB SSH2 SSR4 ST14 STAMBPL1 STAU1 STAU2 STIMATE STIP1 STK38L STK4 STK40 STOX2 STRIP2 STRN3 STX11 STX3 STXBP1 STYX SUCO SUDS3 SUN1 SUPT20H SUPT7L SYNJ1 SYNPR SYT13 SYT4 SYVN1 SZRD1 TADA2B TAF5L TAFA4 TANC1 TAOK2 TARS1 TAX1BP1 TBC1D2 TBC1D23 TBC1D30 TBC1D4 TBC1D5 TCEAL1 TCEAL8 TCTN1 TDG TEAD1 TES TET2 TEX19 TEX2 TEX30 TFEB TFPI TFRC TGFBR1 TGFBR3 TGOLN2 THAP1 THAP2 THBS1 TIA1 TIAL1 TIAM1 TIMM17A TLCD4 TLE4 TLN1 TLR7 TM2D2 TM4SF1 TM9SF1 TM9SF4 TMBIM6 TMC7 TMCC1 TMED10 TMED5 TMED7 TMED7-TICAM2 TMEM123 TMEM14C TMEM165 TMEM167B TMEM170A TMEM178B TMEM18 TMEM183A TMEM214 TMEM245 TMEM248 TMEM38B TMEM9B TMF1 TMOD3 TMPO TNFAIP1 TNFRSF14 TNFRSF21 TNKS2 TNNC2 TNPO1 TNPO3 TNRC6C TNS1 TNS4 TOM1 TOMM6 TOR1AIP2 TP53 TP53INP1 TPD52 TPM3 TPRG1L TRAF4 TRAK2 TRAP1 TRAPPC10 TRAPPC14 TRAPPC3 TRAPPC4 TRIB2 TRIB3 TRIM2 TRIM3 TRIM39 TRIM59 TRIOBP TRMT10C TRMT1L TRMT2B TSKU TSPAN10 TSPAN13 TSPAN17 TSPYL1 TTBK2 TTC19 TTC3 TTI1 TTLL11 TUBB TUBB2B TUBB4A TUBB4B TUBE1 TUBGCP4 TUSC2 TVP23B TXNRD1 TYW1 UBAP1 UBAP2 UBASH3B UBE2A UBE2E2 UBE2K UBE2S UBE2V2 UBE2W UBE3B UBE3C UBFD1 UBN2 UBR3 UBR4 UBR5 UBXN1 UHRF1 ULK3 UQCC6 UQCRQ URB2 USF3 USP3 USP34 USP47 USP9X UVRAG VAMP2 VAMP4 VASH1 VEPH1 VKORC1L1 VMP1 VPS51 VTI1B WAC WASF2 WBP1L WDFY1 WDR3 WDR36 WDR47 WDR59 WDR76 WIPF2 XAF1 XKR8 XPNPEP3 XPR1 XRN1 XYLT2 YAF2 YARS1 YES1 YIPF4 YOD1 YPEL5 YRDC YTHDC1 YTHDF1 YTHDF3 YWHAG YWHAQ ZBED2 ZBED6 ZBTB18 ZBTB34 ZBTB35 ZBTB41 ZBTB44 ZBTB5 ZBTB7A ZBTB8A ZC3H6 ZC3H7A ZC3HAV1 ZCCHC14 ZDHHC7 ZFC3H1 ZFP36L1 ZFP41 ZFP64 ZFPM2 ZFTA ZKSCAN8 ZMAT3 ZMYM1 ZNF121 ZNF134 ZNF136 ZNF146 ZNF148 ZNF224 ZNF225 ZNF239 ZNF24 ZNF264 ZNF274 ZNF281 ZNF32 ZNF395 ZNF398 ZNF408 ZNF43 ZNF460 ZNF462 ZNF512B ZNF526 ZNF543 ZNF574 ZNF610 ZNF614 ZNF618 ZNF680 ZNF704 ZNF778 ZNF804A ZNF875 ZNF92 ZNFX1 ZNRF1 ZSWIM6 ZZZ3
Column: 40104_2024_1008_MOESM3_ESM.xlsx-Common_element_UP_OF-EVS-Unnamed_2

Genes (5): ERBB2 MAGI2 SERPINE1 USP37 VEGFA
Column: 40104_2024_1008_MOESM3_ESM.xlsx-Common_element_UP_UF-EVS-Unnamed_1

Genes (61): ADNP ANKRD52 ARF3 ARHGEF28 ATAD2 BMPR2 CCT4 CCT8 CNIH4 CNOT1 COL12A1 CRADD CTTNBP2NL DAB2 DPYSL3 DUSP6 EDN1 FN1 FOXK2 H4C13 HEG1 HNRNPL HSP90AA1 ICAM1 IGF2 INO80D IRAK1 KREMEN1 LAMB1 LATS1 LOXL2 LTBP2 LYPD6 MAT2A MED21 MRFAP1 MYL9 NEK7 NSD1 PJA2 PLAT PNN PRRC2C QSER1 RAN RASSF8 RNF213 RPL13A RPL32 SDCBP SEC24A SPTAN1 SREBF1 THBS2 TMX3 TNRC6A UBR3 VCP WARS1 ZBTB40 ZNF512B
Column: 40104_2024_1008_MOESM3_ESM.xlsx-Common_element_UP_UF-EVS-Unnamed_2

Genes (58): AATF ACP1 ANKRD52 CABIN1 CCNE1 CECR2 CYP4V2 DENND4B EFNA3 EMB FBXO5 FRK GLMN GOLM2 HADH HIF1A IFNLR1 IKBKB INTU IREB2 KCNJ6 KLRD1 KRTAP5-6 KY LIN28B MBTD1 MLEC MLH3 NDE1 PIM3 PLEKHA2 POTED PSMF1 PUM1 RBM43 RNF125 RNF4 RYBP SAE1 SAP30BP SEPTIN8 SETD7 SH3BP5 SLC6A6 SPRYD7 TBC1D19 TCOF1 TSKU TWIST1 USP36 UTP25 WNK3 YWHAQ ZBTB24 ZBTB38 ZNF711 ZNF736 ZNF763
Column: 40104_2024_1008_MOESM3_ESM.xlsx-Common_element_UP_UF-EVS-Unnamed_4

Genes (16): EIF3B FKBP15 HNRNPUL1 KBTBD2 MAP1B MCL1 MED13 MEGF9 NTRK3 PURB RPUSD4 SFT2D2 STXBP4 TNPO1 UHMK1 ZNF772
Column: 40104_2024_1008_MOESM3_ESM.xlsx-Common_element_UP_UF-EVS-Unnamed_5

Genes (405): ABL2 ABT1 ACACA ACBD3 ADGRG6 ADNP AEN AFF1 AIFM3 AIMP1 AKAP10 ALDH18A1 AMBRA1 ANK2 ANXA2 APC APH1A APOL6 ARF1 ARHGAP35 ARHGEF26 ARID1A ARID2 ARL5B ARMCX4 ARPP19 ARRDC3 ATF1 ATL2 ATP13A3 ATP2B1 ATP6V1G1 ATXN1 ATXN10 ATXN7L3B AZIN2 BACH1 BAZ1A BCAT2 BDP1 BIRC3 BIRC6 BLOC1S2 BLTP1 BLTP2 BMP2K BRAF BRWD1 C12orf57 C2orf69 C6orf62 CA2 CALD1 CASP2 CBX3 CBX5 CCDC28A CCDC91 CCND1 CCNG1 CCNJ CCNT1 CCPG1 CD9 CDCA4 CDCA7 CDK5R1 CDK6 CDYL2 CEACAM5 CEACAM6 CENPH CENPQ CEP350 CHD1 CHD9 CHML CKAP2 CKAP5 CNIH4 CNOT1 COL1A1 COPB2 COPS2 CPEB3 CREB3L2 CREBRF CSNK1G1 DAG1 DCLRE1B DCP1A DDA1 DDI2 DDX5 DENND4A DESI2 DHX32 DIAPH1 DKK1 DSE DYNLL2 DYNLT1 E2F6 EAPP EDNRA EEF1A1 EEIG1 EFCAB14 EIF3J EIF4G2 EIF5B ELK4 ELOB ELOVL5 ERCC5 ERI3 ERO1A ESYT2 ETF1 ETS1 ETV1 FANCM FBLN5 FBXL3 FGF9 FIGN FKBP4 FTH1 FXR1 GABBR1 GAN GAPDH GAS7 GATAD2A GCC2 GDPD1 GLCCI1 GNAI3 GNS GRB10 GREB1 GREM1 GTF2E2 H4C14 HACD2 HAPSTR1 HDGF HEG1 HMGA2 HMGB1 HNRNPA1 HNRNPA2B1 HPS3 HSP90AB1 HSPA9 HSPB6 HSPB8 IDS IGF2 IGFBP5 IL6ST ITPRID2 KCNJ2 KIF21A KLF6 KLHDC10 KLHL15 KLHL28 LARP4 LATS1 LCOR LCP1 LMBR1 LRATD2 LRRC45 MACIR MAGEF1 MAP3K1 MAPK1IP1L MAPKAP1 MAT2A MATR3 MAU2 MBNL3 MED12L MGA MGAT2 MRFAP1L1 MSH6 MSMO1 MSN MT-ATP6 MT-CO1 MT-CO3 MT-ND2 MT-ND4 MT-ND5 MTCL2 MTDH MTF2 MTHFD2 MTPN MYCBP2 NAMPT NAPEPLD NAV1 NAV3 NCKAP1 NCOA3 NCOA6 NEFL NETO2 NFIA NIPA2 NIPAL3 NKTR NR4A1 NRAS NRBP1 NSRP1 NTRK2 NUCLEOLIN OTUB1 PACSIN2 PACSIN3 PANK3 PAPSS2 PARD6B PAXX PBK PCBP2 PDCD6IP PDE4D PDLIM5 PDPR PEDS1 PFN2 PGK1 PGRMC1 PHC3 PHF3 PIK3R3 PITRM1 PLAGL2 PLCB4 PLEKHA1 PM20D2 PMAIP1 PMP22 POLR2A POLR3A PPIG PPP1CC PPP1R26 PPP2CA PPP2CB PPP6C PPRC1 PPTC7 PREX2 PRKAA2 PRKAG1 PRKDC PRR12 PRR14L PTBP1 PTP4A1 PTTG1IP PURA RAB3GAP2 RAB40C RANGAP1 RBM12 RBM12B RBM18 REEP2 RETREG3 REV3L RGMB RHOA RHOQ RIF1 RIOK2 RNF144B RNF213 RNF217 RNMT RPE RRP1B RSF1 S100A16 SACK1H SART1 SCARB2 SCD SDE2 SELENOI SELENON SERTAD4 SESN3 SHH SIKE1 SIN3A SIPA1L2 SLC11A2 SLC25A39 SLC25A5 SLC26A2 SLC30A1 SLC35F5 SLC38A1 SLC39A14 SLC6A15 SLC7A2 SLFN11 SMAD4 SMIM13 SNAI2 SNRPD2 SNTB2 SNX1 SNX17 SON SOX9 SP3 SP9 SPPL3 SRSF4 SRSF8 ST3GAL1 STAG1 STX16 SUB1 SUCO SULT4A1 SURF4 SYS1 TANC2 TARS1 TASOR2 TBC1D15 TBX2 TCTN3 TECPR2 TFDP1 TFG THBS1 TLE1 TM9SF3 TMED2 TMED4 TMEM164 TMPO TPP1 TPST2 TRIB1 TRIM2 TRIM25 TRIM5 TSC1 TTF2 TUBB U2SURP UBE2Z UCHL1 UFL1 UGCG UNC79 URM1 USP31 USP9X UTP23 UTRN VCF1 WAC WDR44 XPO1 XPO4 XPOT XRCC3 YJU2 YKT6 YLPM1 YTHDF2 YWHAB ZC3H7B ZCCHC14 ZFAND5 ZFC3H1 ZFTRAF1 ZNF207 ZNF217 ZNF260 ZNF264 ZNF267 ZNF317 ZNF326 ZNF367 ZNF597 ZNF652 ZNF676 ZNF766 ZNF770 ZNF827 ZSCAN9
Column: 40104_2024_1008_MOESM3_ESM.xlsx-Common_element_UP_UF-EVS-Unnamed_6

Genes (84): ABI2 ADAMTS4 AKT1 BCL6 CAMTA1 CBL CEP83 CHD7 CHRDL1 CHURC1 CNOT6 CNPPD1 CPEB4 CTLA4 CXCL8 CYFIP1 CYP1A1 DDX3Y DOCK4 DOK2 ELK4 ENTPD1 ETNK2 EZH1 FADD FCAMR FGL2 FOXE1 GALC GCSAM IL2 INPP5D ITK JADE1 KLHL28 LAT2 LUC7L2 MECP2 MITF MMP16 MXI1 MYO19 N4BP1 NAA16 NEUROG1 OTULIN OVCA2 PATJ PCCA RAB3IP RAD51 RAPH1 REV1 RSRP1 SANBR SARAF SELENOT SERGEF SHANK2 SIRT1 SOCS3 SSU72 SWSAP1 TAPT1 TDRD6 THRB TICAM2 TLCD5 TTC8 TYRP1 UBL3 UQCRFS1 USP8 WDR82 XPNPEP1 XPR1 YEATS2 ZNF236 ZNF300 ZNF492 ZNF500 ZNF678 ZNF714 ZNF98
Column: 40104_2024_1008_MOESM3_ESM.xlsx-Common_element_UP_UF-EVS-Unnamed_8

Genes (822): AAK1 ABCC4 ABHD16A ACOT7 ACOX1 ACTR2 ADAM10 ADD3 ADH5 AGL AGRN AGTR1 AGTRAP AIFM1 AIMP1 AKAP10 AKR1C3 AKR7A2 ALDH1A2 ALDH3A2 ALDH5A1 ALDH9A1 AMIGO2 ANAPC16 ANKFY1 ANKRD12 ANPEP ANTXR1 ANXA2 AP1G1 APAF1 APC ARFIP1 ARFIP2 ARGLU1 ARID2 ARL10 ARL15 ARL5A ARL5B ARL6IP5 ARL8B ARMC2 ARPC3 ASB6 ASNS ASPH ATAD2 ATG3 ATL2 ATP13A1 ATP6V1C1 ATP6V1H ATPAF1 ATXN10 AURKA AURKB AXL B4GALT1 BACH1 BAG5 BCAT1 BCL7C BCORL1 BET1 BPNT2 BRI3BP BRPF3 BTBD1 BUD31 C3orf18 CAB39 CAB39L CALU CARD10 CARD11 CARHSP1 CARS1 CARS2 CAT CBFB CBR4 CCDC137 CCDC82 CCL2 CCN1 CCND1 CCNT2 CCR9 CCT2 CD109 CD36 CD68 CD81 CDC37 CDC40 CDC42BPB CDC73 CDH13 CDH2 CDH6 CDK2 CDK4 CDK5 CDK5RAP3 CDKN1B CDKN2A CDV3 CEBPB CEP41 CEP55 CFL2 CHAF1A CHAF1B CHD8 CHD9 CHRAC1 CHTOP CIAO1 CIAO2B CIAPIN1 CISD2 CKAP5 CLDN1 CLGN CLIC4 CLINT1 CLTA CLTC CMSS1 CNDP2 CNNM3 CNOT10 CNOT12 CNOT9 COG2 COL4A2 COLGALT1 COPS3 CORO1B CPD CPT1A CRAT CREB3L2 CREBRF CSE1L CSF1R CSNK1A1 CSNK1A1L CSNK1G2 CSRP2 CTNNA1 CTNNB1 CTNNBL1 CTNND1 CTSA CUL4B CUTA CUX1 CYB5A CYP2U1 CYP51A1 DAG1 DBN1 DCAF10 DCAF7 DCUN1D2 DDB2 DDRGK1 DDX10 DDX17 DEGS1 DEK DENND1B DET1 DHCR24 DHX40 DIAPH3 DIPK2A DMD DMTF1 DNAAF5 DNAJB1 DNAJC19 DNAJC2 DNMT1 DOCK1 DPP7 DPY19L1 DR1 DRAP1 DSG2 DYNC2H1 E2F2 ECI1 ECPAS EDEM3 EDN1 EEF1A2 EEF1E1 EEF2 EEFSEC EGFR EHD1 EIF2B2 EIF2B5 EIF3A EIF3C EIF3CL EIF3E EIF3F EIF3G EIF3J EIF4A1 EIF4E2 EIF4G2 EML4 EOGT EPB41L2 EPRS1 ERBIN ERG28 ERGIC1 ERI1 ERMP1 ESRRA ETS1 EXOC2 EXOC3 EXOC7 EXOSC2 F5 FADS1 FAM120A FAM135A FAM177A1 FAM199X FAM3C FAM76A FAM91A1 FAR1 FASTKD1 FDFT1 FEZ2 FGF2 FGF7 FIP1L1 FITM2 FKBP3 FLI1 FLNA FLNB FLT1 FMNL2 FMNL3 FNDC3B FOS FOXK1 FOXO3 FSTL1 FUBP1 FUBP3 GABARAPL1 GANAB GAPVD1 GAR1 GATM GCFC2 GCLC GEMIN5 GET1 GHITM GLB1 GLG1 GLIPR1 GLIPR2 GMPPA GMPS GNA13 GNAS GNB4 GNL3L GNPNAT1 GOLPH3 GOLT1B GPAM GPM6B GPT2 GRPEL1 GSK3B HAL HAX1 HBP1 HDHD5 HERC4 HHIP HIF1A HIVEP2 HK2 HLA-DPA1 HMGCS1 HNRNPA3 HSD17B12 HSD17B7 HSDL1 HSPA13 HSPA4L HTRA1 ICAM1 IER3IP1 IFIT5 IFNGR1 IFT25 IFT38 IGF2R IKBIP IKBKE IL13RA1 IL17RB IL6 INA INPP5A INPP5F INTS10 INTS4 INTS6 INTS7 INTS8 IPO8 IRF2BP2 ITGB4 ITGB5 JARID2 JCHAIN JUN JUNB JUP KANK2 KANSL1 KBTBD2 KCNN3 KCTD3 KCTD5 KDM1A KDM3A KIF14 KIF22 KIF3A KLF9 KLHL42 KLHL5 KMT5A KPNA5 KRAS KRCC1 KRT6B KRT80 KYNU L2HGDH LARS1 LCLAT1 LCORL LDOC1 LEMD3 LIN7C LNPK LNX2 LONP2 LPGAT1 LPL LRIF1 LRP1B LRRC40 LRRC59 LRRC8D LSM3 LTN1 LUC7L3 LUZP1 LY6K MACROH2A1 MAFB MAN1A2 MAP3K10 MAP3K14 MAPK14 MARCKS MARF1 MARVELD1 MASTL MAT2B MATR3 MAVS MBLAC2 MBNL3 MCAM MCM8 MECR MED13L MEF2A MEIS1 MEST MET METAP2 MEX3C MFF MGST2 MIA2 MIDN MKLN1 MLH1 MMS22L MMUT MORC3 MOSPD2 MOV10 MPP2 MPZL1 MRPL16 MRPL18 MRPS27 MRPS34 MRS2 MSH2 MSH6 MSI2 MTAP MTARC1 MTARC2 MTFMT MTHFD2 MTNAP1 MTREX MUS81 MYB MYBL1 MYC MYD88 MYG1 MYLK MYO10 MYO1D MYO1E MYO6 NAA25 NAA50 NAMPT NARS1 NASP NCAPD2 NCAPG NCKAP1 NDUFAF2 NEMP1 NES NEU1 NFAT5 NFATC2IP NFKB1 NFYC NHERF2 NKX3-1 NMD3 NOB1 NOLC1 NOS3 NOTCH2 NOVA1 NR3C1 NSA2 NSD3 NSMCE3 NSUN5 NT5E NUCKS1 NUP155 NUP42 NUP62 OBSCN OGFOD1 OLR1 OSBPL10 OSBPL9 OSTM1 OXCT1 OXNAD1 P3H3 PACSIN2 PACSIN3 PAK2 PALD1 PALLD PALS1 PAM16 PAPOLA PAXBP1 PAXX PBRM1 PCCB PCDH9 PCK2 PCNT PCYOX1 PDAP1 PDCD10 PDCD4 PDE12 PDE3A PDK1 PDLIM5 PDPR PEA15 PEBP1 PELI1 PFDN4 PGRMC2 PHACTR2 PHC2 PHF14 PHF6 PHGDH PICALM PIK3CA PIK3R1 PKIA PKN2 PLAUR PLEKHA2 PLEKHA5 PLK1 PLS1 PLXND1 PNPLA4 PNPLA8 PNPT1 PODXL POGLUT2 POGLUT3 POLE3 POLE4 POLR1B POLR1G POLR2C PPAT PPFIBP1 PPL PPM1G PPP2R2A PPP5C PRAF2 PRKAR1A PRKAR2A PRKCI PRRC1 PRSS21 PSAT1 PSEN1 PSIP1 PSME3 PSME4 PSMG1 PTAR1 PTMS PTN PTPRJ PUS7 PYGL QPCTL QRICH1 RAB11FIP2 RAB14 RAB23 RAB27B RAB2A RAB30 RAB34 RAB3B RAB5C RAB6A RAB6C RAC1 RAD1 RAD23B RAI14 RAP1B RAPGEF2 RARS1 RBAK RBM22 RBM42 RBPJ RCN2 RCOR1 RDH13 RETSAT RGL1 RHEB RHOA RICTOR RIF1 RING1 RIOK2 RNF123 RNF2 RO60 RORA RP2 RPAP1 RPL39 RPRD1A RPS20 RRAGA RREB1 RRM2 RSF1 RTF2 RTN3 RUNX2 S100A11 S1PR1 SACM1L SAP30L SCAMP1 SCD SDCBP SEC24B SECISBP2 SEL1L SELE SEPTIN11 SERTAD2 SGPL1 SH3BP4 SH3PXD2A SIN3A SKI SKIC3 SLC11A2 SLC12A4 SLC1A5 SLC25A19 SLC25A40 SLC27A2 SLC30A1 SLC30A7 SLC33A1 SLC35A1 SLC35F2 SLC38A5 SLC39A10 SLC39A14 SLC7A1 SLC7A11 SMAD1 SMAD2 SMAD3 SMAD4 SMAD5 SMARCA4 SMARCD2 SMARCE1 SNAP29 SNTB2 SNX6 SOCS1 SOX6 SP1 SPCS1 SPECC1 SPI1 SPIN1 SPRED1 SRPK2 SRSF1 SRSF2 SSH2 SSX2IP STAG2 STAT3 STIM1 STK24 STRBP STRN STRN3 STX5 STXBP2 SUPT5H SUZ12 SYNE2 SYPL1 TAB2 TACSTD2 TADA2B TAF5L TBC1D14 TBC1D8B TBCA TCEA1 TCF12 TCF4 TERF1 TFCP2 TFPI TGM2 THBS1 THOC7 TIMM13 TIMM8A TJP1 TLE4 TM6SF1 TMBIM6 TMEM123 TMEM167A TMEM33 TMEM41A TMOD3 TMT1A TMTC3 TMX3 TNFAIP2 TNFRSF10A TNPO1 TOMM20 TOMM34 TP53INP1 TPBG TPD52 TPP2 TPRKB TRAK1 TRAM1 TRAPPC13 TRIM24 TRIM32 TRIO TRIP13 TRMT1 TRPS1 TSHZ3 TSLIG3B TSPAN14 TSPAN3 TTF1 TWF1 TWSG1 TXNDC12 TXNRD1 TYSND1 UAP1 UBA2 UBA3 UBE2D2 UBE2D3 UBE2G1 UBE2H UBE2J1 UBE2J2 UBQLN1 UBQLN2 UBR4 UBTD2 UBXN1 UBXN2B UFL1 UGDH UGT8 UPF2 UQCRB VAMP3 VANGL1 VAV2 VBP1 VCAM1 VCPIP1 VEZF1 VHL VPS18 VPS35L VPS36 VPS4B WBP1L WDFY1 WDR11 WEE1 WNK1 WNT5A WWC1 XAF1 XPC XPO1 YARS1 YBX3 YWHAZ ZBTB18 ZBTB38 ZC2HC1C ZFP36 ZIC3 ZKSCAN1 ZKSCAN5 ZNF148 ZNF160 ZNF207 ZNF248 ZNF254 ZNF257 ZNF260 ZNF273 ZNF28 ZNF384 ZNF431 ZNF468 ZNF493 ZNF561 ZNF611 ZNF644 ZNF652 ZNF703 ZNF83 ZNRD2 ZSWIM6
Column: 40104_2024_1008_MOESM3_ESM.xlsx-Common_element_UP_UF-EVS-Unnamed_9

Genes (480): ABCC5 ABHD13 ACBD7 ACVR2A ADAM17 ADAMTS5 ADCY6 ADIPOR2 ADORA3 ADRB1 AEN AFF1 AFF4 AFG2A AGFG1 AGPAT3 AKT1 AKT1S1 AMMECR1L ANGPTL2 ANK3 ANKHD1-EIF4EBP3 ANKRD35 ANKRD52 AP3M2 AP3S2 APPBP2 AQP6 ARHGAP23 ARID5B ARK2N ARL17A ARL8B ARMCX2 ARPIN-AP3S2 ART4 ASB7 ASTN2 ATAT1 ATG16L1 ATP6V1C1 ATP6V1C2 ATXN1L B3GLCT BCCIP BDKRB2 BPNT2 BRIX1 BSDC1 BTN3A1 BUB3 C10orf105 C1S C22orf23 C6orf120 CABP4 CACUL1 CAMLG CAPN2 CASC3 CBFA2T2 CBFB CBY3 CCDC125 CCDC88A CCND2 CCNT2 CD109 CD44 CDC20 CDC40 CDC73 CDCA3 CDK9 CDKN2B CEACAM21 CELF1 CHTF8 CHURC1 CLDN11 CLDN12 CMPK1 COX15 CPD CPEB3 CREB3L2 CRK CRLS1 CRTAP CTDSPL CWC22 CYP2B6 DCAF4L1 DEDD DENND5A DENND5B DHCR24 DLG5 DNAJB4 DNAJC10 DNAJC24 DNAJC27 DPM2 DPP4 DTX3L DUSP2 DUSP4 DYRK4 E2F3 EIF4EBP3 EIF5A2 ELOA ELOVL4 ELOVL6 EML4 ENAH ENOX2 ENTPD1 EPC1 EPG5 EPS15 ERBIN ERLIN2 ETF1 ETNK1 ETV6 EVC2 EXTL3 FADS1 FAM114A1 FAM76A FASTKD2 FBXL5 FBXO10 FBXO32 FDXR FECH FGF5 FGFR1OP2 FGG FLVCR2 FOXN2 FYTTD1 FZD8 G3BP2 GALNT10 GDAP1 GDAP2 GGA3 GIGYF2 GLIPR1 GNG12 GNS GPANK1 GPATCH4 GPX8 HACD2 HARBI1 HID1 HMOX1 HNMT HNRNPDL HOOK3 HS2ST1 HSBP1 HSPBP1 HYCC2 ICMT IDS IGF2BP2 IL13RA1 IL1R1 IL2RA ILRUN IREB2 IRGQ ISX JADE1 JARID2 KALRN KAT2B KAT6A KIAA0513 KIAA1671 KIAA2013 KIF1B KIF20B KIF3A KITLG KLF10 KLF8 KLHL20 KLHL23 KLHL24 KLHL29 KMT2C KNOP1 KPNA1 KRABD3 L2HGDH LACC1 LAMC1 LAMTOR3 LARP1 LGSN LPAR1 LPP LRRC75A LRRFIP1 LSAMP LSM12 LURAP1 LUZP1 LYPLA1 LYRM1 MAFB MAGT1 MAN1C1 MAP1LC3B MAP2K4 MAP3K13 MAP3K2 MAP3K20 MAP3K7 MAP4K5 MARCKS MBNL1 MBTPS1 MCFD2 MDC1 MDM2 MEAF6 MEF2C METTL8 MEX3A MEX3C MFSD1 MGRN1 MICA MIDEAS MLH3 MOB1B MORF4L1 MRPL42 MRPL49 MUS81 MX1 MYD88 MYH10 MYO5A MYOCD NARS1 NCOA4 NCR3LG1 NFASC NFIA NID1 NIPBL NIPSNAP1 NOL4L NOVA1 NQO1 NR4A1 NSD2 NUS1 OGT ORAI3 ORC4 OSBPL9 OTUD7B P4HB PAG1 PALM2AKAP2 PAN3 PARP11 PAX1 PCDH9 PCMT1 PGM2L1 PGM3 PHACTR2 PIK3IP1 PIK3R1 PILRB PIP4K2A PKIG PLAG1 PLCG1 PLD1 PLEKHA1 PLRG1 POLR1F POLR3K PPIA PPP1CC PPP2CA PPP6R3 PRDM2 PRELID3B PRKCE PRMT5 PRSS12 PSMC1 PSMF1 PTBP3 PTEN PTGER4 PTGFRN PTPDC1 PTPN9 QSER1 QTMAN RAB11FIP4 RAB14 RAB4A RALGPS2 RBFOX2 RBM33 RBM48 RBM8A RBMS3 RECK REL RERE RETREG3 RFX7 RNF103-CHMP3 RNF170 RNF19A RNF222 RNF26 RSU1 RTCA RTL5 RTL8C RUNDC1 S1PR2 SBNO1 SCD SCN3A SDC3 SEC24C SEC31B SEL1L SEL1L3 SELENON SELENOT SEPTIN10 SH3PXD2A SIDT2 SIM2 SLC16A4 SLC22A23 SLC29A3 SLC30A7 SLC35A4 SLC35A5 SLC39A9 SLC44A2 SLC7A2 SLC8A1 SLFN5 SLITRK4 SMAD2 SMIM12 SNX21 SNX27 SNX9 SOCS4 SOS2 SOX4 SPECC1L SPON1 SPOP SPRED1 SRA1 SRGAP3 SRP19 SRP9 SRXN1 ST13 STAMBP STARD4 STAT6 STK10 STON1 STX7 STXBP5 SUDS3 SUMO2 SYNCRIP TAB3 TADA1 TADA2A TAF8 TASOR TBC1D20 TCF20 TGFA TGFB3 TIGAR TIMM10B TIMP3 TMEM128 TMEM135 TMEM170B TMEM263 TMEM35A TMEM39A TMEM50B TMOD3 TMTC1 TNFAIP2 TNFAIP3 TNFSF4 TNIP3 TNPO3 TOMM70 TP53INP2 TPRG1L TRAF3IP2 TRAF6 TRIAP1 TRIM62 TRPC1 TSC22D2 TSTD2 TTC31 TUSC3 TXNIP TXNRD1 UBE2D1 UBE2I UBE2J1 UBR1 UBR7 UHMK1 UPF2 USP31 USP37 VPS26A VPS37C VXN WASF3 WDFY3 WDR20 WDR26 WDR43 WDR47 WNT5A XRCC2 XRCC5 YIPF6 ZBTB6 ZC3HAV1 ZC4H2 ZDHHC5 ZFHX3 ZMAT2 ZMYND8 ZNF134 ZNF148 ZNF226 ZNF362 ZNF451 ZNF506 ZNF543 ZNF555 ZNF575 ZNF578 ZNF611 ZNF623 ZNF660 ZNF681 ZNF701 ZNF770 ZNF805 ZSCAN30 ZXDC ZYG11B
Column: 40104_2024_1008_MOESM3_ESM.xlsx-Common_element_UP_UF-EVS-Unnamed_12

Genes (45): ANGEL2 AP2B1 ARHGAP5 ARPC2 ATP6V1G1 ATXN1 CD2AP CD46 CD47 CDC50A CEP97 CPSF2 CUX1 CYBRD1 EIF1 EIF4A1 FBXW7 GLYR1 H3-3B HMGCS1 IL6ST LDLR MAP3K3 MAP3K9 MAVS MDK MZT1 NCOA3 PALM2AKAP2 PDIK1L PMAIP1 POGK PPIL4 PRKDC RALGAPB SCAMP1 SLC16A1 SLC43A3 SRSF7 TRIP12 UCK2 USP47 YWHAZ ZBTB4 ZNF146
Column: 40104_2024_1008_MOESM3_ESM.xlsx-Common_element_UP_UF-EVS-Unnamed_13

Genes (207): ABI2 ABL2 ACAT2 AKAP13 AKIRIN2 ANKFY1 AP1G1 API5 APOLD1 AQP3 ARF6 ARHGAP12 ARHGEF3 ARL5B ARRDC4 ASAP2 ASF1A ASNSD1 ASPNAT ATXN7L3B AXL BAIAP2 BASP1 BICD2 BTG1 CACHD1 CACNG8 CALR CCDC47 CCSAP CD2BP2 CDK6 CLINT1 CNOT2 COPS3 CORO1C CPAP CSNK1A1 CSNK1D CSTF2T CTSZ CYBC1 CYP51A1 CYRIB DDX17 DDX3X DDX47 DENND4B DEPDC1 DIDO1 DMXL2 DNAAF10 DNAJB1 DOP1A DRAM2 EIF4H EMC10 ENO1 ENPP4 ENTPD4 EXOSC7 FAM135A FBXO28 FBXO3 FCHO1 FKBP15 GAN GBE1 GJB3 GOLPH3 GPSM1 GRAMD1B HACL2 HDAC4 HMGXB3 HNRNPA0 HNRNPA2B1 HNRNPH2 HSP90AA1 HSPA9 HUWE1 IGHMBP2 INSR IQGAP1 IRS4 ISG20L2 ITGA7 ITGAV ITGB1 IVNS1ABP JPT1 KHDC4 KIAA0319L KLC2 KLC4 KLF13 KLHL15 KLHL18 KMT2C KMT2D L3MBTL2 LIF MAT2B MDFIC MED13 MED22 MIDN MRPL28 MRPS16 MSL1 MTMR14 NAP1L1 NEK3 NELFE NFAT5 NLRP1 NR2F6 NUFIP2 OAS3 OAZ1 OXSR1 PARP1 PAWR PHF10 PHF20 PHF3 PIGT PNMA8B PNN POU2AF1 PPP1R11 PPP1R15B PPRC1 PRKAA1 PTPN13 QKI RAB3GAP1 RABL6 RAC1 RACK1 RAP2C RCOR3 RNF122 RNF167 RPRD2 RPS3 RPS6KA3 RPS6KC1 SACS SCML2 SERPINE1 SF3B1 SFT2D2 SIRAL2 SLC35F5 SLC39A14 SMIM15 SNN SORCS1 SPEN SRC SRF SRSF1 STARD7 STAT5B SUMO3 SUZ12 SYNRG SYPL1 SZT2 TANC1 TAOK1 TAPBP TBP TENT5A TGIF1 TJP1 TMCC1 TMEM201 TMEM9 TMTC3 TNFRSF10B TNRC6C TP53 TPBG TPPP TRIB2 TRIM13 TSC22D3 TXLNA UBE2D2 UNC119 USP36 VEZF1 VPS52 WDR53 WDR82 WDR90 WEE1 WNK4 XIAP XKR6 ZBTB34 ZBTB38 ZFP69 ZMIZ1 ZNF711
Column: 40104_2024_1008_MOESM3_ESM.xlsx-Common_element_UP_UF-EVS-Unnamed_14

Genes (218): ACYP1 ADCY9 AICDA AP3M2 AP5M1 APOL6 ARHGAP35 ARRB2 ARSJ ASB1 ASB13 ATG2B ATM ATP8B1 ATXN7 BMPR2 BPTF BRINP2 C17orf100 CAPRIN2 CARM1 CAT CBX7 CCDC88C CCL22 CCNK CCNQ CENPO CHCHD7 CHD9 CIAO2A CIP2A CLCC1 CPOX CSNK1A1 CUL5 CYLD DAZAP2 DCAF4 DNAJB11 DRAM1 DRC9 DTD2 DUSP5 E2F1 EED EFCAB14 EIF3C EIF4E2 EIF5A EMSY EN2 EPS15 EPS8 ESR1 FAM13A FAM3C FBXO11 FGFR1 FHIP1B FKBP14 FKBP1A FKBP1C FNDC3B FOXL1 FSD1L FUS GANAB GJB7 GK5 GNS GOLGA1 GOLGA8B GOT1 GTPBP3 H1-4 H3C4 H4C15 HECW2 HEPHL1 HFM1 ID4 IFNGR1 IGF1R ILF2 INCENP INO80B IPO5 IRAK1BP1 KDM5A KLHL24 KLHL7 KRABD4 KRI1 LAPTM4B LATS2 LBR LDLR LMAN1 LMCD1 MAN1A2 MAP2K1 MAP3K10 MEAK7 MED14 MEPCE MRPS14 MT-ATP6 MTOR MTUS1 MTX3 MYO1C NCAPG NCOA7 NDC1 NDE1 NEK3 NMT2 NPM3 NR2F1 NRBP1 NRDC NSD2 OSBPL3 OTUD1 PALS1 PBRM1 PBX3 PDHX PDK3 PEBP1 PEDS1 PER2 PGAP1 PHC3 PHOX2B PLAG1 PMAIP1 PNKD PRRC2C PSME3IP1 PTGR3 PTPDC1 PWP2 RBM25 RBMX RCOR1 RGS16 RHOG RNF187 RNF6 RNMT RP2 RPL18A RPS12 RPS6KA3 RPS7 RTF2 SCAP SCN8A SIX2 SLC10A7 SLC25A37 SLC35G2 SLC35G3 SLC38A2 SLC7A1 SMCR8 SORT1 SPIRE1 SPP1 SPTLC3 SRRM2 STAG1 STX2 SUV39H2 TAF5L TAF6L TBC1D13 TBC1D7 TENT4B TFRC THOC3 TIMP3 TMED7 TMEM94 TNRC6B TOPBP1 TTPAL TUBB TUBB2A UBB UNC5B USP10 USP24 VCAM1 WASHC5 WDR72 XPNPEP3 XPO6 ZBTB20 ZBTB33 ZC3HAV1L ZDHHC15 ZFHX3 ZFP69B ZNF23 ZNF415 ZNF449 ZNF487 ZNF503 ZNF526 ZNF556 ZNF616 ZNF667 ZNF669 ZNF747 ZNF846
Column: 40104_2024_1008_MOESM3_ESM.xlsx-Common_element_UP_UF-EVS-Unnamed_16

Genes (134): ADAM17 AFF4 ALDH9A1 ARF6 ARRDC3 ATP2B1 BAZ2A BCL2 BLOC1S2 C20orf173 C2orf69 C5orf34 CBX4 CCNG1 CDC50A CDX2 CHMP2B CNOT9 CPEB4 CREB1 DDHD1 DDIT4 DDX3X DDX52 DIDO1 DYNC1LI2 ELK4 EP300 ETS1 FBL FOS G3BP2 GATA6 GIGYF1 GRIA2 GRK2 GSKIP HIGD2A HK2 HMGA2 HSP90B1 HSPA1B HUWE1 IL1A INO80D KAT2B KIF2C KIF3B KLHL15 KMT2E KPNA1 KPNA2 KPNB1 LCLAT1 LONRF1 LPCAT1 LRRC8D MAP3K3 MCL1 MIDEAS MIGA2 MRPL34 MRPS23 NAA50 NCOA3 NFIA NHLRC3 NIN NLK NR6A1 OSBPL8 PDIA6 PLPP3 PNRC2 PPP2R5E PRKCD PTBP3 PTEN PURB RAB2B RAN RAP1B RAP1GAP2 RESF1 RLF RLIM RNF2 RPRD1A RPS8 RSBN1L RSF1 SCAMP2 SCD SEC24C SHOC2 SIPA1L1 SIRT1 SLC19A2 SLC25A25 SRGN SSX2IP TBL1XR1 TCL1A TEF TMCC1 TMF1 TNPO1 TRRAP TSG101 ULK1 VSNL1 XIAP XRCC6 ZBTB4 ZFAND6 ZFP36L1 ZFP36L2 ZNF107 ZNF121 ZNF136 ZNF253 ZNF266 ZNF268 ZNF439 ZNF440 ZNF597 ZNF664 ZNF699 ZNF780B ZNF791 ZNF829 ZNF83 ZNF844 ZXDC
Column: 40104_2024_1008_MOESM3_ESM.xlsx-Common_element_UP_UF-EVS-Unnamed_17

Paper: PMC10993494 (part 2 of 10)
